Paper: PMC5058503
Source: Rummagene, which extracts columns of genes from supplementary tables. Genes are given as human symbols even where the study used another organism, and not in the table's order.

Column: pone.0163983.s001.docx-3-Unnamed_1
Caption: stability of the formed complex was monitored spectrophotometrically over one week (Figure B in **S1 File**)  Fig A. ElectraSense Array Image. Graphic showing the number of genes regulated in the PC3 and PNT1A cell lines in response to different treatments. PNT1A (PNT1A cell line before treatment with Zn-S-NVC complex), PNT1A-Zn-S-NVC (PNT1A cell line after treatment with Zn-S-NVC complex), PC3 (PC3 cell line before treatment with Zn-S-NVC complex) and PC3-Zn-S-NVC (PC3 cell line after treatment with Zn-S-5-NVC complex). Fig B. Stability testing of Zinc-Schiff base-Novicidin complex over one week under different pH conditions. A) pH = 3.8. B) pH = 6. C) pH = 7.2. D) pH = 9. Table A. Primers used for quantitative RT-PCR. Table B. Lists of up- and/or down-regulated genes in all possible combinations between treatments: A) PC3 vs. PNT1A. B) PNT1A-Zn-S-NVC vs. PNT1A. C) PC3-Zn-S-NVC vs. PC3. D) PC3-Zn-S-NVC vs. PNT1A-Zn-S-NVC. Table C. Lists of up- and/or down-regulated genes in biological processes in PC3 and PNT1A cell lines after treatment with Zn-S-NVC complex by gene ontology (GO) annotations. A) PC3 vs. PNT1A. B) PNT1A-Zn-S-NVC vs. PNT1A. C) PC3-Zn-S-NVC vs. PC3. D) PC3-Zn-S-NVC vs. PNT1A-Zn-S-NVC. Table D. Lists of up- and/or down-regulated genes in various pathways in PC3 and PNT1A cell lines after treatment with Zn-S-NVC complex by KEGG 10 software. A) PC3 vs. PNT1A. B) PNT1A-Zn-S-NVC vs. PNT1A. C) PC3-Zn-S-NVC vs. PC3. D) PC3-Zn-S-NVC vs. PNT1A-Zn-S-NVC.(DOCX)  Click here for additional data file
Genes (63): CXCL5, KLK13, TTYH1, LTF, NUP160, ABCB7, PRSS1, PABPC1, NR5A2, DEPDC1, HTR6, CBX3, CDKN1B, CD47, CHKA, GABBR1, CHD1, ABHD2, ACTR2, RANBP9, PRKCB, PRMT1, PIR, EGLN1, SSNA1, TCF7, EXT1, CEACAM7, ADAM17, THRA, IL33R, SLC6A3, EED, PCSK6, BMP1, NR0B2, TRPC6, RB1CC1, BCL7A, NCOA4, TPM4, BAG1, RPN2, PCBP2, CARM1, BIRC5, IP6K2, CTSA, DAZAP2, KPNA2, ITGB5, MGST3, NAP1L1, FUS, SERF1A, PCNA, LUM, CYB5B, TARBP1, E2F3, LTBP2, SOX4, NR4A2

Column: pone.0163983.s001.docx-4-Unnamed_1
Genes (53): SAA1, PDE6C, PTP4A2, CBX3, FGF3, PAQR3, MGST3, PTPRO, FBP1, EGLN1, BIRC5, MAPK10, COL4A2, PLAT, CHKA, PCNA, CDH3, NR5A2, CTSV, MAD2L1, FMR1, MATN2, TYMS, PTK7, STX1A, LTF, ECI2, SNRPN, IL33R, HPGD, NR1I2, ABHD2, GDF15, PRMT1, CD47, DST, CARM1, CKB, DAZAP2, PML, DEPDC1, BAG1, VSNL1, MFAP2, SLC2A3, TPM4, TARBP1, PIAS1, RASA3, ABCB7, SEMA3B, SMC4, PCSK6

Column: pone.0163983.s001.docx-5-Unnamed_1
Genes (89): KLK15, FTL, RPS26, BAMBI, IQCN, DST, ITGB5, PIR, LUM, SNRPB, MELTF, FGF13, DAB2, TPM4, SYNM, ACTR2, IL33R, FLT1, CXCL12, PRSS1, CTSC, TMEM97, PYCR1, GDI1, HSPA9, CYB5B, TLE5, CREBZF, DEPDC1, B4GALT1, ACP3, PIAS1, QKI, PML, CXCL14, PTK7, VNN1, UGT1A6, GABBR1, TST, CSE1L, CD47, CNOT2, CEACAM7, ARHGDIB, AP2B1, GNAZ, CBX3, E2F3, P4HA1, EGLN2, GPD1L, RPL36, PTGS2, NONO, EED, ERBB3, B3GAT1, TNFAIP2, PLAT, CANX, LCP1, PCBP2, CDK19, NR0B2, NR1D1, CASP1, FBXO31, AGO2, STMN3, SSNA1, CENPA, NR5A2, EVL, CTSA, PTHLH, CEACAM1, RPN2, TRIP13, EXOSC9, RANBP9, EEF1B2, PSME1, BMP1, DNAJB6, SPOP, KLK12, PCOLCE, FUT8

Column: pone.0163983.s001.docx-6-Unnamed_1
Genes (75): GLS, DNAJA1, NR5A2, TAP1, CCN4, CNOT2, CTSA, CTSV, LCP1, TNFAIP2, MCM3, GP2, VSNL1, VNN1, PTP4A2, ECI2, DAB2, CSE1L, TST, EVL, PLAT, FGF13, KCNMA1, NAMPT, TRIM37, DAB2IP, APLP2, FOXP1, CBX3, P4HA1, PTHLH, IQCN, AP2B1, NTN4, CTSC, RPN2, PTGS2, RPL36, BMP1, PRSS1, PAQR3, STMN3, KLK12, CXCL12, MELTF, IGLL1, PRSS3, EGLN2, MAPK10, PTK7, CASP1, SLC2A3, FGF3, DST, DSC2, TMEM97, HMGB3, SYNM, SLC26A2, STOML2, PDXK, TPM4, RAB6B, STK3, MTDH, CENPA, CD47, COL5A2, FMR1, CANX, SMC4, NR4A3, NONO, GABBR1, CYP51A1
